Paper: PMC12764428
Source: Rummagene, which extracts columns of genes from supplementary tables. Genes are given as human symbols even where the study used another organism, and not in the table's order.

Column: 41590_2025_2351_MOESM3_ESM.xlsx-Extended_Data_Figure_4-Unnamed_3
Genes (16): CD14, S100A12, CCR7, AQP1, FOLR2, CD79B, CCR2, FCGR3A, CD2, SPP1, CD3E, LYVE1, TRAF4, CD1C, LYZ, HLA-DRA

Column: 41590_2025_2351_MOESM3_ESM.xlsx-Extended_Data_Figure_4-Unnamed_38
Genes (11): LYVE1, CD2, FOLR2, CCR2, CD300E, JAML, S100A12, EREG, SPP1, IL1B, PID1
